Paper: PMC11632117
Source: Rummagene, which extracts columns of genes from supplementary tables. Genes are given as human symbols even where the study used another organism, and not in the table's order.

Column: IID3-12-e70039-s002.docx-1-Marker
Genes (16): CD33, CD40LG, CD27, CD8A, IFNA1, CD19, IL7R, CCR6, TNFRSF9, IL2, CD4, TNFRSF4, CD69, CCR7, IL17A, CD200
